Paper: PMC11066470
Source: Rummagene, which extracts columns of genes from supplementary tables. Genes are given as human symbols even where the study used another organism, and not in the table's order.

Column: mmc1.pdf-0-HML-2
Genes (6): GAPDH, NANOG, NTRK3, POU5F1, SMARCAD1, SOX2
